Paper: PMC12749232
Source: Rummagene, which extracts columns of genes from supplementary tables. Genes are given as human symbols even where the study used another organism, and not in the table's order.

Column: 41598_2025_Article_29822.nxml-Table_1-Gene; 41598_2025_Article_29822.nxml-Table_2-Tareget; 41598_2025_Article_29822.nxml-Table_3-Target
Genes (5): ACE, CASP3, IL1B, NOS3, REN

Column: 41598_2025_29822_MOESM1_ESM.xls-supplement_1-node1
Genes (16): ACE, CASP3, DPP4, EDNRA, EPHA2, HLA-A, HLA-DRB1, HMGCR, IL1B, IL2RA, ITGB1, MME, NOS3, PTGS2, REN, SLC1A1

Column: 41598_2025_29822_MOESM1_ESM.xls-supplement_1-node2
Genes (13): CASP3, DPP4, EDNRA, HLA-DRB1, HMGCR, IL1B, IL2RA, ITGB1, MME, NOS3, PTGS2, REN, SLC5A1
